Paper: PMC10326092
Gene lists read by software from the paper's tables and supplementary files (Rummagene). Names were converted to human gene symbols, whatever the organism studied; row order is not kept.

Column: 428_2022_3428_MOESM1_ESM.pdf-2-Negative_markers
Caption: of BCR-ABL-negative B-cell acute lymphoblastic leukemia (B-ALL, for immunophenotype and karyotype, see supplementary Tables **1**)  Supplementary file1 (PDF 1317 KB)
Genes (7): MME, FCER2, KIT, NCAM1, IL3RA, CD34, MPO
